Source: Rummagene, which extracts columns of genes from supplementary tables. Genes are given as human symbols even where the study used another organism, and not in the table's order.

Genes (98): SHTN1 C6orf62 SYT1 PTP4A3 ANKRD11 PFN2 SMIM14 CTBS SRD5A1 SLFN11 ISG20 PCSK5 FZD7 REEP1 BRCA2 ANKDD1A ARHGAP26 CAPN15 PHTF1 CSTF2T PSTK SCD5 TMEM263 PRSS16 B4GALT6 CDH17 RNF166 HES1 ALOX5 ERLEC1 KDM4B TBC1D22A GBP1 UNC13C SQSTM1 MORC4 PLPP5 CTHRC1 PKD2 DIAPH2 ZNF420 TIMM17A PLK2 MCTP2 SLC30A7 HS2ST1 LUC7L SLC12A9 SELL B9D1 SRSF1 FNDC3A MMP24 FCER1G SUGP2 WIPI1 SULF1 POGLUT3 VARS2 DRC8 TMEM87B SF3A2 SLFN12 H2AC17 EIF3E HEXIM1 INPP5A PCNX4 BCAN SLC16A14 XK RNF170 NFKBIA ABHD2 TPGS2 FNBP1 CCT5 SLC7A11 NLRP11 KRTAP4-7 DMXL1 PNOC GRK6 TRIOBP CSNK1E CHTOP RAB20 SLC16A7 CSTB H1-2 FADS1 IDH2 KLHL23 OXCT2 BIRC3 SGK1 SEC24D VPS8
Column: pone.0021583.s006.xlsx-Table_S2-Unnamed_4
Caption: Fig. S1A, **Tables S2**  Specially differentially expressed genes (fold changes >2) in sensitive MM cell lines (H929 and MM1.S) exposed to DZNep. (XLSX)  Click here for additional data file

Genes (25): ZMYND11 RBM4 DNMT3A CYP2R1 NANOS1 SRD5A1 BCL2 STK38L RECQL5 NNT HEXIM1 PURB SLC12A8 TRIM13 EOLA1 RABL6 VPS41 ELK4 OPN3 CCND2 API5 ARHGAP9 LRP11 ZDHHC11 ANKRD13C
Column: pone.0021583.s008.xlsx-Table_S4-Unnamed_6
Caption: Fig. S1A, Tables S2, S3, **S4**  Common differentially expressed genes (fold changes >2) in MM cell lines exposed to DZNep. (XLSX)  Click here for additional data file

Paper: PMC3123372
